Paper: PMC6722003
Gene lists read by software from the paper's tables and supplementary files (Rummagene). Names were converted to human gene symbols, whatever the organism studied; row order is not kept.

Column: v1.xml-Table_1-Top_upstream_regulators
Genes (16): ACKR2 CHUK CSF2 GSTP1 IFNG IKBKB IKBKG IRF3 IRF7 PLA2G10 PTGER2 STAT1 STAT6 TCF4 TP73 TRIM24
